Paper: PMC12300022
Gene lists read by software from the paper's tables and supplementary files (Rummagene). Names were converted to human gene symbols, whatever the organism studied; row order is not kept.

Column: metabolites-15-00481.nxml-Table_1-Name
Genes (7): SOD1, CAT, FIS1, MFN1, MFN2, OPA1, PPARGC1A
